Source: Rummagene, which extracts columns of genes from supplementary tables. Genes are given as human symbols even where the study used another organism, and not in the table's order.

Genes (7): CD4, PTPRC, ITGAE, ENTPD1, IL10, CD69, CD44
Column: 42003_2024_6662_MOESM1_ESM.pdf-2-Target

Genes (6): FOXP3, CD44, KLRG1, GATA3, CD69, TBX21
Column: 42003_2024_6662_MOESM1_ESM.pdf-3-ICOS

Paper: PMC11316055
